Source: Rummagene, which extracts columns of genes from supplementary tables. Genes are given as human symbols even where the study used another organism, and not in the table's order.

Genes (17): ANG B2M CEACAM5 CLU COL6A3 CRP KRT19 LGALS3 MACC1 MMP8 MMP9 S100A9 SERPINE1 SPON2 TFRC TIMP1 VCAM1
Column: 41598_2023_Article_29948.nxml--Name

Paper: PMC9932139
